Gene lists read by software from the paper's tables and supplementary files (Rummagene). Names were converted to human gene symbols, whatever the organism studied; row order is not kept.

Genes (18): FAU, PSMD1, RPS13, RPS15, RPS16, RPS17, RPS18, RPS19, RPS20, RPS21, RPS23, RPS24, RPS25, RPS26, RPS27, RPS28, RPS29, RPS5
Column: 40171_2023_Article_338.nxml--SS_GRG
Caption: Table **8**  SSGRG criteria-based matrixS1S2S3S4S5S6S7S8S9S10S11S12S13S14S15S16S17S18S19S20S21S22S23S24S25S26S27S28S29S30

Paper: PMC10068236
